Paper: PMC11697058
Source: Rummagene, which extracts columns of genes from supplementary tables. Genes are given as human symbols even where the study used another organism, and not in the table's order.

Column: mmc1.xlsx-Figure_1_PCA_Score-PCA_Score
Genes (3): PCSK7, PC, PCSK5
